Gene lists read by software from the paper's tables and supplementary files (Rummagene). Names were converted to human gene symbols, whatever the organism studied; row order is not kept.

Genes (329): ABI1, ACOT9, ACTB, ADAM10, ADI1, ADK, AGTRAP, AKIRIN2, ALDH9A1, ALDOA, ANKRD10, ANXA7, AQP3, ARHGDIB, ARL6IP5, ASXL1, ATOX1, ATP5F1E, ATP5IF1, ATP6V0E1, ATP6V1G1, BABAM2, BACH1, BANP, BBLN, BCL2, BCL2L1, BCL3, BIRC3, BRK1, C14orf119, C21orf91, CACYBP, CALCOCO2, CALM3, CAMK2D, CASK, CASP1, CAST, CCM2, CCND2, CD164, CD247, CD3D, CD5, CD58, CD59, CD79B, CD82, CDIP1, CDKN1B, CFLAR, CHMP2A, CIMAP1B, CIRBP, CKAP2, CLIC1, CLIP1, CLTA, CLTB, CMTM3, CMTM6, CMTM7, CNIH1, CNPY2, CNST, COPZ1, COX17, COX5B, COX6B1, COX8A, COXFA4, CREB3L2, CREM, CSF1, CTNNB1, CTSB, CUTA, CXCR3, DAZAP2, DDHD1, DDX24, DNAJC15, DOCK10, DOK2, DPP7, DYNLRB1, EED, EFHD2, EIF2AK2, ELOB, ENO1, ENTPD1, ERH, EVI2A, FAM110A, FAM53B, FCRL3, FKBP1A, FOXN3, FOXO1, FXYD5, G3BP2, GABPB1, GALM, GAPDH, GATA3, GBP4, GCHFR, GLCCI1, GMFG, GOLGA8B, GPHN, GRINA, GRSF1, GTF3C6, H3-3A, HAPLN3, HCLS1, HDAC7, HERC5, HERPUD1, HNRNPLL, HOXB2, HPRT1, HSPA1A, HSPB1, HTATIP2, ICA1, ICAM3, IFI27L2, IFI44, IFI44L, IFNAR2, IGFLR1, IL10RA, IL21R, IL27RA, IL2RB, ISCU, ISG15, ISG20, JAK1, JPT1, KAT2B, LAG3, LAP3, LAT, LBH, LCK, LCP2, LDLRAD4, LGALS1, LGALS3, LGALS9, LIMS1, LMBRD1, LPAR2, LPXN, LY6E, LY75, LYPLA1, MAF, MALT1, MAN1A2, MAP1LC3A, MAP2K3, MAP3K5, MAPKAPK3, MAST4, MAT2B, MORF4L1, MRPL33, MRPS6, MT1E, MX1, NABP1, NCOA3, NCOR2, NDFIP1, NDFIP2, NDUFA13, NDUFA6, NDUFB1, NDUFB4, NDUFB8, NDUFC1, NDUFC2, NDUFV2, NECAP2, NEDD9, NF1, NFAT5, NFKBIZ, NIBAN1, NINJ1, NOP10, NOP58, NPC2, NPTN, NSD3, NSF, NT5C3A, NUDT5, OTUD5, P2RY10, PAIP2, PAK2, PARK7, PBX4, PCED1B, PDE4B, PET100, PFN1, PGAM1, PHF11, PIM3, PMVK, POU2F2, PPM1G, PRDM1, PRDX1, PRDX2, PRKAR1A, PRR13, PSAP, PSMA5, PSMB1, PSMB8, PTPRJ, PTTG1, RAB10, RAB11FIP1, RAB9A, RAC1, RAC2, RAP1A, REXO2, RHBDD2, RHOH, RNF213, RORA, RPA1, RPS27L, SAMD9, SAMHD1, SAMSN1, SAR1B, SCAND1, SDF4, SEC11C, SEC14L1, SELENOT, SELL, SEPTIN6, SERPINB9, SFT2D1, SGMS1, SH2D2A, SH3BGRL, SHMT2, SIRPG, SIT1, SKP1, SLC3A2, SMAP2, SMYD3, SNAP23, SNX5, SNX9, SP100, SP110, SPCS1, SQSTM1, STAT1, STING1, STK17B, STN1, SUB1, SUMO2, SUPT4H1, SUSD3, SYNE2, TAGLN2, TANK, TBCB, TCAF2, TENT5C, THADA, THEM4, TIMP1, TLK1, TM9SF2, TMBIM4, TMEM154, TMEM258, TNFRSF14, TNFRSF9, TNIK, TNIP1, TNIP2, TOX2, TPM4, TPP1, TRAF3, TRIM22, TRIM69, TSPAN5, TXN, TXNDC11, TXNDC17, UBE2B, UBE2D2, UBE2D3, UBE2L6, UBE2N, UBR5, UNC119, UQCRB, UXS1, VAMP5, VAMP8, VCF1, VPS13C, WSB1, ZBTB38, ZC3H7A, ZFP36L1, ZNF292
Column: 401_2024_2694_MOESM13_ESM.xlsx-GSVA_gene_signatures-Unnamed_66

Genes (379): ABI3, ACP5, ACTN4, ADGRE5, ADGRG1, AIP, AKAP13, AKAP5, AKIRIN2, ALOX5AP, ANXA5, AP3S1, APMAP, APOBEC3C, APOBEC3G, ARAP2, ARF5, ARF6, ARHGAP9, ARL15, ARL3, ARL6IP1, ARPC2, ARPC4, ARPC5L, ASXL2, ATP5F1C, ATP5F1E, ATP5IF1, ATP5MF, ATP8A1, ATXN1, B3GNT2, BACC1, BBLN, BCAS4, BICDL1, BLOC1S1, BST2, C11orf98, CALM3, CALR, CAPZB, CARS1, CAT, CBLB, CCL3, CCL4, CCL4L2, CCL5, CCND2, CD2, CD27, CD2BP2, CD38, CD3D, CD3E, CD3G, CD63, CD7, CD70, CD74, CD82, CD8A, CD8B, CD96, CD99, CDK2AP2, CDK6, CELF2, CEMIP2, CFL1, CFLAR, CHST11, CHST12, CLEC2B, CLEC2D, CLIC1, CLIC3, CMC1, COMMD7, COPZ1, COTL1, CREM, CRTAM, CSNK2B, CST7, CTLA4, CTSC, CTSD, CTSS, CTSW, CXCL13, CXCR6, DBI, DENND2D, DGKH, DGKZ, DNAJB14, DRAP1, DTHD1, DUSP2, DUSP23, DUSP4, DUSP5, DYNLL1, ECI2, EID1, EIF1B, ENSA, ENTPD1, EOMES, ETNK1, EVI2A, EVL, EWSR1, FABP5, FAF1, FAM3C, FASLG, FIBP, FKBP1A, FOXN2, FUT8, FYN, G6PD, GABARAPL1, GALM, GALNT2, GAPDH, GBP2, GBP5, GFOD1, GGA2, GMDS, GPI, GPR137B, GPR171, GPR174, GSTP1, GTF2I, GZMA, GZMB, GZMH, HAVCR2, HCST, HERPUD1, HERPUD2, HIF1A, HMGN3, HMOX1, HNRNPLL, HOPX, HSPB1, ID2, IDH2, IFI16, IFI27L2, IFI35, IFI6, IFITM2, IFNG, IGF2R, IGFLR1, IKZF3, IL2RB, IL2RG, IL6ST, INPP4B, IQGAP1, IRF2, IRF9, ITGA4, ITGAE, ITGB7, ITM2A, JAML, KIR2DL4, KLRC2, KLRC4, KLRD1, KLRK1, KRAS, KRT86, LAG3, LAIR2, LASP1, LBH, LCK, LCP2, LITAF, LRBA, LSM2, LSP1, LY6E, LYST, MAP4K1, MAP4K3, MAPRE2, MCTP2, MRPL10, MSI2, MSN, MT1E, MT1F, MT1X, MT2A, MYL6, NAP1L4, NBL1, NCALD, NCOR2, NDUFB3, NELFCD, NELL2, NKG7, NR4A2, OASL, ORMDL3, PAG1, PAM, PAPOLA, PARK7, PARVG, PAXX, PCED1B, PCGF5, PDCD1, PDIA6, PECAM1, PGAM1, PHLDA1, PHTF1, PKM, PLAAT3, PLAAT4, PLEKHF1, PLSCR1, PMF1, POLD4, POLR2G, POMP, PPM1M, PPP1CA, PPP1CC, PPP1R16B, PRDM1, PRDX5, PRDX6, PRF1, PRKCH, PSMA2, PSMB10, PSMB8, PSMB9, PSME1, PSME2, PSTPIP1, PTMS, PTPN11, PTPN22, PTPN6, PTPN7, PTPRA, PTPRCAP, PTPRJ, PYCARD, PYHIN1, RAB1B, RAB27A, RAB8B, RABAC1, RABGAP1L, RALGDS, RAPGEF1, RASA1, RASAL3, RASSF1, RBCK1, RBPJ, REEP5, RESF1, RGS1, RGS2, RHBDD2, RHOA, RHOB, RHOC, RIN3, RNASEK, RNF115, RNF167, RNF19A, RUNX3, S100PBP, SAMD9L, SAMSN1, SCAMP2, SCAPER, SEC11A, SEM1, SEPTIN7, SERF2, SERPINB1, SFMBT2, SH2D1A, SH2D2A, SH3BGRL, SH3BGRL3, SH3BP1, SH3KBP1, SIPA1L1, SIRPG, SIT1, SLA, SLA2, SLC7A5, SLF1, SNAP47, SNX9, SOD1, SP140, SPTAN1, SRGN, SRI, SRP14, SRRT, SRSF9, STAT3, SUB1, SUMO2, SUPT3H, SYNGR2, SYTL3, TAP1, TAX1BP1, THEMIS, TIGIT, TIMMDC1, TLN1, TMEM179B, TMX1, TNFRSF1B, TNFRSF9, TNFSF9, TNIP3, TOMM5, TOX, TOX2, TPI1, TRAF5, TRAPPC1, TRIM69, TRPS1, TSEN54, TSPAN5, TWF2, UBASH3B, UBB, UBC, UBE2F, UBE2L6, UBE2V1, UCP2, USP11, VAMP5, VCAM1, WARS1, WAS, WBP1, WDR1, WDR83OS, WNK1, YARS1, ZBP1, ZBTB38, ZEB2, ZFP36L1, ZYX
Column: 401_2024_2694_MOESM13_ESM.xlsx-GSVA_gene_signatures-Unnamed_67

Genes (47): APOBEC3A, CCL2, CCL7, CCL8, CXCL10, CXCL11, CXCL9, EIF2AK2, EPSTI1, GBP1, GBP4, HERC5, IDO1, IFI16, IFI35, IFI44, IFI44L, IFI6, IFIH1, IFIT1, IFIT2, IFIT3, IFITM1, IL1RN, IRF7, ISG15, ISG20, LGALS9, LY6E, MT2A, MX1, MX2, NT5C3A, OAS1, OAS2, OAS3, OASL, PLSCR1, RIGI, RSAD2, SAMD9, SAMD9L, STAT1, TNFSF10, UBE2L6, WARS1, XAF1
Column: 401_2024_2694_MOESM13_ESM.xlsx-GSVA_gene_signatures-Unnamed_68

Genes (100): ABCB9, ABCD2, ABHD1, ADCYAP1R1, ADORA2B, AGPAT4, AGT, AIFM3, AKT2, APP, AQP9, ASNS, ATP13A4, ATP1A1, BCAT1, BMPR1B, BTBD17, BTG1, CBS, CHRDL1, CKAP5, COLGALT2, CORO1C, COX10, CYP4F11, CYP7B1, DIO2, DNAI1, EGFL6, ELF5, ELOVL2, FAM20A, FARS2, FGD6, FGFR3, FRMD5, GABRG1, GOT2, GPAM, GPR85, GRHL1, GRIN2C, HACD3, HAPLN1, HEPH, HEY2, HSD11B1, IL17RD, IMPA2, KCNJ16, KCTD14, LGI4, LPGAT1, LYRM4, MERTK, MFGE8, MYOM3, MYORG, NCEH1, NIPAL3, NMB, NRARP, NTSR2, PAK3, PANK1, PAPSS2, PHKG1, PLA2G3, PLD2, PPARA, PPP1R3D, RAN, RARRES1, RASA2, RGS20, RNF24, RORB, RSPO1, SCG3, SEMA3E, SLC13A5, SLC1A2, SLC25A34, SLC27A1, SLC30A10, SLC46A1, SLC6A11, SLC7A10, SLC7A11, SPIRE1, STK38L, SYPL2, TECTB, THRSP, TMEM51, TNFRSF19, TTPA, TTYH3, VEGFA, VNN1
Column: 401_2024_2694_MOESM13_ESM.xlsx-Tabelle1-https_www_gsea-msigdb_org_gsea_msigdb_human_geneset_CAHOY_ASTROCYTIC

Paper: PMC10884227 (part 6 of 6)
